Paper: PMC12342039
Gene lists read by software from the paper's tables and supplementary files (Rummagene). Names were converted to human gene symbols, whatever the organism studied; row order is not kept.

Column: Table2.XLSX-5_Gene_Sets_comparison-CBC_TBI_5
Genes (135): CRMP1 NAV1 ROR2 HDAC9 PSTPIP1 NLRP2 BACE2 ISL2 HDAC4 ATP8A2 CACNB4 SLC6A3 NPAS3 NEO1 GABRB1 SEMA4D MRAP2 PTPRS TRPM1 CNTN5 PLCB1 SH3GLB1 PARD3 CTNNA2 RORA PRKN MDGA2 MYO9A CDH11 CDH23 CNTN6 IL4R KDM6B KIRREL3 ARHGEF10 LPCAT3 NRXN1 LINGO1 SYK XRCC4 SCN8A CAMK1D CFL1 CD300A WASF3 MAP2 ITGA2 TNIP1 PAX5 TRPV1 ZNF609 FBXO7 C1QA CNTNAP2 FA2H USH2A HRH1 CHAT PLCG1 WFDC1 THRB CNTN4 EPHA8 TFF2 TACC2 TNFSF4 PTGES PRDM16 CRBN SYNE2 DLG2 NRG1 NCR3 TCF12 CYP7B1 PPP1R9A DOK5 CSMD1 MGLL EPHA5 NAV3 LRRC4C ARK2C PRKG1 SUN1 ZSWIM5 SEMA5A LGMN ALOX5 RTN4IP1 GRM5 CABP4 MDM2 EPHB1 SPTBN1 RIPOR2 FUT9 PTPRM KCNK2 MYO16 KANK1 KREMEN1 UST NRG3 GRM7 NR1H4 GLRB ERBB4 SPOCK1 DCC DNAH11 NAV2 MYO5A AFG3L2 ZFHX3 KALRN ANKH SLIT3 SH3GL2 PAK5 SLC7A11 HDAC7 DYNC2H1 PPARA NPTX1 INSR PLSCR1 BBS1 GRID1 PRKCE TMEM108 OLFM3 MAPK8IP3 UNC5C CHI3L1

Column: Table2.XLSX-5_Gene_Sets_comparison-GEC_TBI_5
Genes (135): PTPRQ PTPRC ST8SIA2 PLXNA4 PROM1 DOCK10 HEXA EFNB2 PTPRM CX3CR1 KLF7 PTPRD PLCB1 NRG3 RIN1 THRB DCC PALLD FSTL4 CTNNA2 ADA ACER3 CHAT MYO16 PRKAR2B TENM2 CDH23 TCF12 TNN LDLR ITGA2 GRIK2 BCL11B CD47 ROR1 FUT9 ABL1 WNK1 RSPO2 CSMD1 LPCAT3 PPP1R9A TRPC4 UBE4B DNAH11 SDC2 SEMA5A GM2A NAV1 CAMK2B SYNE1 CAMK1D LRRC7 CFL1 CELSR1 SH3GL2 PHACTR1 SLC6A3 ANKRD27 LRRC4C ATXN1 ESR1 SPTBN1 ISL2 MAP4 GRIN2B AP3B1 MFHAS1 NAV2 CNTN5 C1QA DPYSL3 HRH3 SYK RIT2 SDK1 NTM HDAC4 SUFU MEIS2 CTNND2 ROBO1 SCLT1 CRBN KALRN HSP90AB1 CNTNAP2 PLA2G4A SDK2 MYO9A ADGRV1 JADE2 ALS2 WASF3 GRIN1 ILK EGFR LRP2 PRKCE TRPM1 CTTN MDGA2 CTHRC1 C2CD4B GRID2 PAK5 LINGO1 HDAC9 SEMA6A RORA GRM5 KIRREL3 BMPR1B GABRB1 PPARG PRKAR1B TNR ARTN NPAS2 NRG1 NCOA2 CABP4 APBA2 PPIA CLEC7A NEDD4 PSTPIP1 PTPRZ1 IL31RA RAPGEF2 NRXN3 KIAA0319L MYO7A LAMA1 GLI2

Column: Table2.XLSX-5_Gene_Sets_comparison-CBC_5
Genes (134): CTNNA2 GATA3 ITPR1 NRG3 CACNA1E DAB1 KDM6B CTNS RAPGEF2 OPCML CNTN6 CAMK1D MAPK10 FAT4 NCK2 UNC5B BAIAP3 SPOCK1 B4GALT2 USH2A SEMA4D LAMB1 GRID2 EFNB3 TAOK3 LXN NREP CSMD3 EPHB1 SLC6A3 TIMP2 S1PR1 IFNG PAX5 MYO16 LEF1 TSHR DNMT3B PTPRO NGEF ITGA8 GRIP2 NEO1 PALLD KANK1 KIF5A BCL11B ASS1 IL6ST LRRC4C ZFHX3 EIF2AK4 SLC1A3 SDCCAG8 SORCS3 PPFIA2 MAP4 SDK1 TRPV1 ARTN PRKCE PTPRD NRG1 OLFM3 ATP8A2 FOXP2 CNTNAP2 FOXP1 GNAQ SH3GL3 COL25A1 APBB2 PRKCD ST8SIA2 KIAA0319L DLG2 SEMA5A CRB1 CSMD1 PPP2R5B ISL2 ETS1 ATP8B1 TNR EIF2AK1 LY86 CACNB4 NPAS2 XRCC5 ATOH8 EFNB2 TRPC6 DSCAM FMN1 PAX3 GABRB1 NFASC LY75 MCPH1 CHD5 PTPRS PTPRM SYK TLR9 TCF4 NAV2 KCNMA1 WDPCP DNER PRKG1 SH3GL2 PRKN PLD2 PTPRG NRXN3 TACC2 PRICKLE2 LRFN5 HOMER1 GRIK1 EXOC4 IGF1R THRB TRAPPC9 KDM4C PLXND1 UST EPHA5 STAB1 HYAL3 DCC EPHB2 RELN SPTB

Column: Table2.XLSX-5_Gene_Sets_comparison-GEC_5
Genes (135): DCC SERPINB1 ERBB4 AMFR HDAC4 DOK6 LGMN PRAG1 GRM5 STAB1 UGDH PTPRO DNAH11 CNGB1 EXOC4 PLXNC1 NRG3 MAP4 ALK VWC2L CAMK2B ADAM2 CRP HOXB8 PALLD GRB10 ANKRD27 TRAPPC9 PROM1 DOCK10 GRM4 TMIGD3 PTPRS PRKCE GAS7 LRFN5 NPAS2 NCK2 SLC6A3 C3 CACNA1C NRXN3 TCF12 PRKG1 KCNMA1 FSHR GNAO1 LRP2 TAC4 DOK5 ZNF365 NRTN PTPRD DAB2IP BCL11B TCF4 TNR TENM2 OLFM3 GLS SEMA3E CSF1R PDE8B GRIP1 OPCML MAPK10 CALCA TRPM1 REN HECW1 ASTN1 AOAH PAX3 GABRB1 DNER BTBD9 EFNB2 PTPRM PRKCD GRM6 ADGRV1 RASGRF1 RND2 EPHB1 CACNB4 CNTN2 SLIT3 HDAC9 FOXP1 PHF21A TAOK3 NLRC3 SPTB CACNA1E CSMD1 FES ROBO1 PRKCQ CSMD3 NOS1 PPFIA2 SH3GL2 EPHA5 EGFR TIAM1 DAB1 GRID2 KDM4C NAV3 NEUROD6 CNTNAP2 GRIK1 LPAR1 NFASC CAMK1D GLDN CTNNA2 PTPRZ1 LAMA1 CRTAC1 PLXND1 TACC2 SYK RANBP9 OPRD1 SYNE1 UNC5B GPM6A KALRN CNTN4 PTPRC LY86 NR4A3 MYO3B PRKN

Column: Table2.XLSX-5_Gene_Sets_comparison-12_common_elements_in_CBC_TBI_5_GEC_TBI_5_CBC_5_and_GEC_5
Genes (12): SH3GL2 CTNNA2 CSMD1 DCC CNTNAP2 SLC6A3 PRKCE PTPRM NRG3 CAMK1D GABRB1 SYK
